Paper: PMC7319641
Source: Rummagene, which extracts columns of genes from supplementary tables. Genes are given as human symbols even where the study used another organism, and not in the table's order.

Column: main.nxml--Hub_genes
Caption: connectivity and Betweenness value and was subsequently considered as hub genes in the network (**Table 1**)  Top 15 proteins based on the topological properties in PPI network of 120 dysregulated genes, and arranged on the basis of the decreasing degree of connectivity valueSTAT1IRF7IFIH1MX1ISG15IFIT3OAS2DDX58IRF9IFIT1OAS1OAS3DDX60OASLIFIT2
Genes (15): DDX60, IFIH1, IFIT1, IFIT2, IFIT3, IRF7, IRF9, ISG15, MX1, OAS1, OAS2, OAS3, OASL, RIGI, STAT1

Column: mmc1.xlsx-Sheet1-Table_S1_The_human_PPI_network_analysis_of_the_120_dysregulated_genes
Caption: 2A. The proteins are ranked based on their degree connectivity and betweenness centrality scores (**Supporting information Table 1**)  Table S1The human PPI network analysis of the 120 dysregulated genes
Genes (117): ADAR, AHNAK2, APOL1, APOL6, AREG, B2M, BCL2A1, BIVM-ERCC5, C1R, C1S, C3, CCL20, CDH1, CFB, CFH, CMPK2, COL1A1, CP, CXCL1, CXCL2, CXCL3, CXCL5, CXCL8, DDX60, DDX60L, DKK1, DTX3L, EDN1, EEIG1, EHF, EIF2AK2, ESF1, FGA, FGG, FILIP1, GBP3, HELZ2, HERC5, HERC6, HIF1A, HSP90B1, IFI16, IFI27, IFI35, IFI44, IFI6, IFIH1, IFIT1, IFIT2, IFIT3, IFIT5, IFITM1, IFITM3, IRF7, IRF9, ISG15, KLHL21, KRT4, KTN1, KYNU, LAP3, LGALS3BP, MAP3K14, MMD, MX1, NCOA7, NECAB2, NEU1, NPIPB5, NPTX1, NT5DC2, NUCB2, NUPR1, OAS1, OAS2, OAS3, OASL, OSGIN1, PARP10, PARP12, PARP14, PARP9, PDK4, PHF11, PLA2G4A, PLSCR1, PNPT1, PSIP1, PTGS2, PTPN12, PTPRE, RAP1GAP, REC8, RIGI, SAMD9, SAMD9L, SAMHD1, SAT1, SHFL, SNAP25, SP100, SP110, SQSTM1, STAT1, STAT2, STEAP1, SYNE1, TCIM, TDRD7, TRIM14, TRIM25, TRIM34, TYMP, UAP1L1, UBE2L6, USP18, WDR81
